Paper: PMC4863105
Gene lists read by software from the paper's tables and supplementary files (Rummagene). Names were converted to human gene symbols, whatever the organism studied; row order is not kept.

Column: ECAM2016-9025036.nxml--Gene_name
Caption: a result, 23 candidate compounds are linked with 118 candidate targets (as shown in **Table 2**)  The VHF-related targets informationIKBKBVCAM1AKT1NFKB1NFKBIALTB4R2NR1H2CES2CHEK1CYP27B1CA12AKR1B10ADCY5ADH1BF2RENCA1CA2ESR1NR3C1CYP1A1APPALDH2CYP17A1CYP1A2BCHEPOLBADRB2HEXBHSP90AA1CHRM2ABCB1NR3C2ADRB1ADRA2AALOX5GAAARMAPTCHRM1PIM1G6PDVDRCYP2A6CYP2C9SRCPRF1GABRA1AKR1B1CBR1GLB1UGT2B7CTRB1PTPN1ADRA2BADRA2CLIG1TNFRSF1AAOC1CCNA2CHRM3MAOADRD1ACHEPTGS1ME2FSHRSLC6A2CDK2ADRA1DMAOBDPP4HTR2ANOS3NOS1RRM2ABCC1NOS2ADRA1APTGS2AHRFLT3PPARGCHRNA4XDHPIK3CGGSK3BCCR6NR0B1CTSCTPI1HSD11B2ABATSMAD3CDK6GLO1ENPEPCYP24A1KCNMA1DPYDENPP2KLF5SCN5ASLC10A1MAPK14CALCRLCYP1B1AOC3ESR2CPB2ELOVL6PDFNOX4SPHK1DHCR7ABCG2PLAANISCH
Genes (118): ADH1B ABCC1 NR0B1 CDK6 CYP24A1 CYP2C9 AHR CCNA2 CA2 AR PTPN1 APP ENPP2 LTB4R2 ALOX5 ELOVL6 NR1H2 ADRA2C PIM1 MAOB IKBKB ACHE PTGS1 NFKBIA CHRM2 HSD11B2 DPYD CHRM3 DPP4 CYP17A1 GABRA1 REN F2 TPI1 GLO1 CALCRL PPARG CPB2 CTSC CHEK1 DHCR7 ABCB1 VDR CHRM1 MAOA G6PD HSP90AA1 NR3C1 ADCY5 PDF CCR6 CYP1B1 KCNMA1 CA1 SMAD3 AKR1B10 NISCH ENPEP CES2 CYP1A2 ABAT NOS2 NOS3 ADRA2B HTR2A SLC10A1 ADRB1 HEXB GAA SLC6A2 PLAA ADRA1A CYP2A6 ESR2 ADRA1D XDH AOC1 ADRB2 CBR1 PTGS2 AKT1 BCHE ME2 CDK2 ABCG2 CYP1A1 VCAM1 NOS1 AKR1B1 RRM2 NOX4 SRC SPHK1 NFKB1 ALDH2 UGT2B7 CA12 POLB CTRB1 TNFRSF1A DRD1 AOC3 NR3C2 FLT3 CHRNA4 PRF1 CYP27B1 SCN5A GSK3B KLF5 MAPT ESR1 MAPK14 GLB1 LIG1 ADRA2A PIK3CG FSHR
